Source: Rummagene, which extracts columns of genes from supplementary tables. Genes are given as human symbols even where the study used another organism, and not in the table's order.

Genes (5): DDC, SNAP25, GAPDH, SLC18A2, TH
Column: ndt-14-2105.nxml--Gene
Caption: for 60 seconds, for 35 cycles in total. The primer sequence is shown in **Table 2**  Primers for qRT-PCR analysisForwardTHDDCVMAT2SNAP25GAPDH

Paper: PMC6108338
